Source: Rummagene, which extracts columns of genes from supplementary tables. Genes are given as human symbols even where the study used another organism, and not in the table's order.

Genes (5): AMD1, AMT, ACACB, CH25H, GGT5
Column: 41598_2025_12477_MOESM10_ESM.xlsx-Metabolic_pathways_in_AgNP-4h-DEGs

Paper: PMC12290054 (part 3 of 3)
